Source: Rummagene, which extracts columns of genes from supplementary tables. Genes are given as human symbols even where the study used another organism, and not in the table's order.

Genes (26): ICAM1 CCL11 SERPINA1 IL2 CSF2 IL4 IL1B CSF3 F7 IL6 IL1A IL10 FTH1 IL3 C3 APOA1 IL7 BDNF IFNG IL5 CRP A2M IL1RN HP B2M FGA
Column: ACN3-7-1225.nxml--Gene
Caption: 86 analytes in RBM MAP platform in the Discovery cohort is provided in Table **2**  List of inflammatory analytes analyzed in relation to longitudinal cognitive changeIL12BIL12P70IL15IL17AIL18CXCL8IL23ACCL3CCL4MMP3MMP9CCL2MMP2MPOENO2SERPINE1TFSCFCCL5TIMP1TNFLTATNFRSF1BVCAM1VEGFAGCVWF

Genes (26): VCAM1 IL17A ENO2 IL18 MPO IL15 IL12B CCL2 CXCL8 CCL5 GC LTA MMP2 TIMP1 IL23A TF TNF CCL4 CCL3 TNFRSF1B MMP3 VEGFA KITLG SERPINE1 VWF MMP9
Column: ACN3-7-1225.nxml--Gene_1

Genes (6): FGA CCL4 CCL5 CCL2 MMP3 CRP
Column: ACN3-7-1225.nxml--Unnamed_3

Paper: PMC7359114
